Gene lists read by software from the paper's tables and supplementary files (Rummagene). Names were converted to human gene symbols, whatever the organism studied; row order is not kept.

Genes (308): HBP1, AMY1B, ARF3, AFF4, RFX4, BOLA2, CAMK1G, HLA-C, SEPTIN5, ATP6AP1, PTK6, EID3, STAR, IER3IP1, ACTRT1, B4GALT3, WDR1, HYAL4, FBXL18, FRA10AC1, PCYOX1, ARHGAP30, KAT6A, ATP1A3, LASP1, TBC1D21, SCAND1, TAOK3, CTCFL, FSTL4, ACO2, ART1, GIMAP2, ACLY, SRSF11, ZBED8L, PKP2, RASSF5, GMPPB, ENSA, NR2F2, ZNF93, HMCES, RPS18, CDK6, MAPRE1, ATP6V1A, SCGN, CORO1A, ACD, CRLF2, BDNF, ANTXR2, FOXJ3, RALY, FCGR3A, DPP8, YWHAZ, QNG1, HS3ST6, RELL1, MIDEAS, PRKACG, SF3B2, ARF1, GRK2, SEC16A, RCSD1, RAPSN, AMDHD2, DVL3, EML2, RAB7A, CTCF, SNTA1, SEC23B, CD1C, PLA2G3, OSTF1, UPF1, MRPL15, IGHMBP2, SON, IL17REL, PRR5, ARID3A, VPS8, SMPD2, TAF15, ATAD1, CCR2, TBC1D22A, ICA1L, TTI2, ACTG1, SH2D3C, LAMP1, BCAN, EXOG, RABGEF1, IGFBP1, H3-4, GCLM, ZNF580, CREBBP, GBA1, RXRG, UFSP2, ARAP1, RAB18, SCX, SIGLEC6, IFT70A, MYG1, SUMO1, DPF1, ZNF568, PDRG1, KCTD7, PGAM1, PTPRO, UBXN6, EXO5, PRKCZ, PSMD13, BABAM2, KLHL27, PRRC2C, ALDH8A1, RIC8A, NUDT16L1, MEGF10, CBL, ARTN, OTP, SAP30, PMEPA1, HBE1, HOXB6, TMLHE, PPP1CA, STK24, ITPRIPL1, SLC35G6, MTX2, DDIT4, GUK1, BRD10, IRF3, LAPTM5, RBMX2, RTL8B, MROH8, CAP1, SPTY2D1, AP1M2, STX2, WAS, SLU7, ATP6V1B2, ITM2B, DNTTIP1, SPICE1, PTGR2, CIAO1, ATP11C, CAMK2A, DPEP2, HNRNPK, BANF2, ARPC1B, FKBP5, MAP7D1, ZAN, MSN, CD48, NME2, CHMP2A, SAP130, SPRYD3, GRK6, STK4, ATG3, LYPLAL1, RAB5B, S100A4, DNAJB12, DNA2, MEGF8, SLC25A39, FGF23, HTR2A, HCN2, CSNK1G1, PHAX, NDRG3, NUDT5, ZNF341, PRDM9, LYL1, ZNF106, ARAP3, COL6A3, AP1AR, MED1, GCK, PHLDB1, PRDX4, HARS2, UQCR10, PAX2, CMTM3, RPN2, PTPN7, MYOF, TAF4, FLII, UBA1, NECAP2, TMEM70, GFRA4, ARPC4, NRSN2, RNF7, ACTB, RPS6KA3, KRT75, MRPL57, ZNF160, KRTAP10-2, CREB1, ARHGAP1, ATG4B, SNX14, FAM162A, G6PC1, RASSF6, HECA, DTNA, CACNA1S, MAPK8IP2, C1QTNF2, HGS, RUNX1T1, SRRM1, RAI2, ZNF320, ARHGEF19, OR51D1, SPINK2, RNASEH2B, RGS10, PGD, TMSB4X, HRH1, ADRA2C, RFX5, IDH3B, DDX19A, SYP, MAST3, BRIX1, SLC25A51, LSP1, EXOC6B, GUCA2A, MPI, UBL4A, SORL1, FAM89A, ING3, TMEM156, BMP8B, FUT6, ZFYVE27, PSENEN, SGCA, SLC4A4, CAPZA1, UBB, WLS, TRIM63, KRR1, SPEN, MTMR3, CLASP1, EEF1AKMT1, TMEM106B, TPRA1, DPF2, NALF2, CRB3, RAD51, KCNJ10, MYH9, OR52D1, SLC39A13, ST13, PSMC1, NFKBIZ, MAEA, ADD1, GDF1, OR11A1, R3HDM4, TSC22D3, KCTD2, GALNT10
Column: Table_2.XLSX-All_extra-Unnamed_0
Caption: Click here for additional data file

Paper: PMC5834766
